Paper: PMC11811062 (part 1 of 3)
Gene lists read by software from the paper's tables and supplementary files (Rummagene). Names were converted to human gene symbols, whatever the organism studied; row order is not kept.

Column: 41467_2025_56024_MOESM1_ESM.pdf-1-Gene
Genes (15): ACACA ACTA2 ALDOB COL1A1 EOMES GAPDH GLI2 LHX2 LOX LRAT NANOG RELN RORA SOX2 VIM

Column: 41467_2025_56024_MOESM4_ESM.xlsx-Supp_Data_1A-Protein
Genes (2471): AACS AAK1 AAMP AARS1 AASDHPPT AASS AATF ABCD3 ABCE1 ABCF1 ABCG2 ABHD10 ABHD12 ABI1 ABRACL ACAA1 ACAA2 ACACA ACAD9 ACADM ACADVL ACAT1 ACAT2 ACBD3 ACIN1 ACLY ACO1 ACO2 ACOT7 ACOT9 ACP1 ACP2 ACP3 ACSL3 ACSL4 ACTA2 ACTBL2 ACTG1 ACTL6A ACTN1 ACTN4 ACTR1A ACTR1B ACTR2 ACTR3 ADAM10 ADAR ADD1 ADD2 ADD3 ADH5 ADK ADNP ADRM1 ADSL ADSS2 AEBP1 AFAP1L2 AFDN AFG3L2 AGK AGL AGO2 AGPAT1 AGPS AGRN AHCTF1 AHCY AHCYL1 AHNAK AHSA1 AIFM1 AIMP1 AIMP2 AK1 AK2 AK3 AKAP12 AKAP8 AKAP8L AKR1A1 AKR1B1 AKR1C1 AKR7A2 ALAD ALCAM ALDH16A1 ALDH18A1 ALDH1A1 ALDH1B1 ALDH1L2 ALDH2 ALDH4A1 ALDH6A1 ALDH7A1 ALDH9A1 ALDOA ALDOC ALOX15 ALPL ALYREF ANAPC4 ANK3 ANKRD17 ANKS1A ANO10 ANP32A ANP32B ANP32E ANPEP ANTXR2 ANXA1 ANXA11 ANXA2 ANXA3 ANXA4 ANXA5 ANXA6 ANXA7 AP1B1 AP1G1 AP1G2 AP1M1 AP1M2 AP1S1 AP2A1 AP2A2 AP2B1 AP2M1 AP2S1 AP3B1 AP3D1 AP3M1 APEH APEX1 API5 APMAP APOBEC3C APOE APP APRT AQP1 ARCN1 ARF1 ARF4 ARF5 ARF6 ARFGAP1 ARFGEF1 ARFIP1 ARHGAP1 ARHGAP8 ARHGDIA ARHGDIB ARID1A ARID3A ARID3B ARL1 ARL3 ARL6IP1 ARL6IP5 ARL8B ARMCX2 ARPC1A ARPC1B ARPC2 ARPC3 ARPC4 ARRB1 ARSA ASAH1 ASCC3 ASH2L ASMTL ASNS ASPH ASS1 ATAD3A ATAD3B ATG3 ATG4B ATIC ATL3 ATP13A1 ATP1A1 ATP1B1 ATP1B3 ATP2A2 ATP2B1 ATP2B4 ATP5F1A ATP5F1B ATP5F1C ATP5MF ATP5MG ATP5MK ATP5PB ATP5PD ATP5PO ATP6V0A1 ATP6V0D1 ATP6V1A ATP6V1B2 ATP6V1C1 ATP6V1D ATP6V1G1 ATP6V1H ATXN10 ATXN2L B2M BABAM2 BAG3 BAG6 BAIAP2L1 BANF1 BASP1 BAX BAZ1B BCAM BCAP31 BCAR1 BCAS2 BCAT1 BCAT2 BCCIP BCLAF1 BID BIN1 BLMH BLVRA BMS1 BOP1 BPNT1 BRD3 BRD4 BRIX1 BROX BSG BTF3 BTF3L4 BUB3 BUD31 BYSL BZW1 BZW2 C1QBP CA2 CAB39 CAB39L CACNA2D1 CACYBP CAD CADM1 CALB1 CALD1 CALM3 CALR CALU CAMK2D CAND1 CANX CAP1 CAP2 CAPG CAPN1 CAPN2 CAPNS1 CAPRIN1 CAPZA1 CAPZA2 CAPZB CARHSP1 CARM1 CARS1 CASP3 CASP6 CAST CAT CAV1 CAVIN1 CAVIN2 CAVIN3 CBR1 CBS CBX3 CBX5 CCAR1 CCAR2 CCDC124 CCDC47 CCDC6 CCN1 CCNB1 CCT2 CCT3 CCT4 CCT5 CCT6A CCT7 CCT8 CD276 CD2AP CD2BP2 CD44 CD59 CD63 CD81 CD9 CD99 CDC123 CDC23 CDC37 CDC42 CDC5L CDC73 CDH1 CDH13 CDH2 CDH3 CDK1 CDK11A CDK5RAP3 CDK6 CDK9 CDKN1C CDKN2AIP CDS2 CDV3 CEBPZ CELF1 CENPV CERS2 CFAP20 CFL1 CGN CGNL1 CHAMP1 CHD4 CHEK1 CHID1 CHLSN CHMP4B CHMP5 CHORDC1 CHTOP CIAPIN1 CIRBP CISD2 CKAP4 CKAP5 CKB CKMT1B CLASP1 CLCN5 CLDN10 CLDN6 CLIC1 CLIC4 CLINT1 CLPTM1 CLTC CLU CLUH CMPK1 CNDP2 CNN1 CNN2 CNN3 CNOT1 CNOT12 CNOT7 CNP CNPY2 COBLL1 COL12A1 COL14A1 COL15A1 COL18A1 COL1A1 COL1A2 COL2A1 COL3A1 COL4A1 COL4A2 COL5A1 COL5A2 COL6A1 COL6A2 COL6A3 COLGALT1 COMT COPA COPB1 COPB2 COPE COPG1 COPG2 COPS2 COPS3 COPS4 COPS5 COPS6 COPS7A COPS7B COPS8 COPZ1 CORO1B CORO1C COTL1 COX4I1 COX6B1 COXFA4 CPD CPNE1 CPNE3 CPPED1 CPSF1 CPSF2 CPSF3 CPSF6 CPSF7 CPT1A CPVL CPZ CRABP1 CRABP2 CRISPLD2 CRKL CRMP1 CRNKL1 CRTAP CRYAB CRYZ CS CSDE1 CSE1L CSK CSNK1A1 CSNK2A1 CSNK2A2 CSNK2B CSPG4 CSRP1 CSRP2 CSTB CSTF2 CSTF3 CTBP1 CTBP2 CTH CTNNA1 CTNNA2 CTNNB1 CTNNBL1 CTNND1 CTPS1 CTR9 CTSB CTSC CTSD CTSL CTSV CTTN CUL1 CUL2 CUL3 CUL4A CUL4B CUL5 CUTA CWC27 CXADR CYB5A CYB5B CYB5R1 CYB5R2 CYB5R3 CYC1 CYCS CYFIP1 CYP2S1 CYP51A1 CYRIB DAB2 DAD1 DAG1 DARS1 DAZAP1 DBN1 DBNL DCN DCPH1 DCPS DCTN1 DCTN2 DCTN4 DCTPP1 DCUN1D1 DCXR DDAH2 DDB1 DDOST DDX1 DDX17 DDX18 DDX19A DDX19B DDX21 DDX24 DDX27 DDX39A DDX39B DDX3X DDX3Y DDX42 DDX46 DDX47 DDX5 DDX50 DDX54 DDX56 DDX6 DECR1 DEK DERA DES DFFA DHCR24 DHCR7 DHTKD1 DHX15 DHX16 DHX29 DHX30 DHX36 DHX38 DHX9 DIABLO DIAPH1 DICER1 DIS3 DKC1 DLAT DLD DLGAP5 DLST DNAJA1 DNAJA2 DNAJB1 DNAJB11 DNAJB4 DNAJB6 DNAJC10 DNAJC11 DNAJC13 DNAJC2 DNAJC3 DNAJC7 DNAJC8 DNAJC9 DNM1L DNM2 DNMT1 DNMT3A DNMT3B DNPEP DOLPP1 DPF2 DPM1 DPP3 DPP7 DPPA4 DPY30 DPYSL2 DPYSL3 DRG1 DRG2 DSC2 DSG2 DSP DSTN DUT DYNC1H1 DYNC1I2 DYNC1LI1 DYNC1LI2 DYNLL1 DYNLT1 EBP ECE1 ECH1 ECHS1 ECI1 ECI2 ECPAS EDC4 EDF1 EEA1 EEF1A1 EEF1B2 EEF1D EEF1E1 EEF1G EEF2 EFHD1 EFL1 EFNB2 EFTUD2 EGFR EHD1 EHD2 EHD3 EHD4 EIF1 EIF1AX EIF2A EIF2AK2 EIF2B1 EIF2B2 EIF2S1 EIF2S2 EIF2S3 EIF3A EIF3B EIF3C EIF3D EIF3E EIF3F EIF3G EIF3H EIF3I EIF3J EIF3K EIF3L EIF3M EIF4A1 EIF4A2 EIF4A3 EIF4B EIF4E EIF4G1 EIF4G2 EIF4H EIF5 EIF5A EIF5B EIF6 ELAC2 ELAVL1 ELOB ELOC ELOVL5 ELP1 ELP2 EMC1 EMC2 EMC3 EMD EMG1 EMILIN1 EML4 ENAH ENG ENO1 ENO2 ENOPH1 ENPEP ENSA EPB41L2 EPB41L3 EPB41L5 EPCAM EPHX1 EPN1 EPPK1 EPRS1 EPS15 EPS15L1 EPS8L2 ERAP1 ERAP2 ERCC6L ERGIC1 ERH ERLIN1 ERLIN2 ERO1A ERP29 ERP44 ESD ESRP1 ESYT1 ESYT2 ETF1 ETFA EWSR1 EXOC1 EXOC2 EXOC4 EXOSC10 EXOSC4 EXOSC7 EXOSC9 EYA3 EZR F11R FABP5 FADS1 FADS2 FAF1 FAF2 FAH FAM114A1 FAM120A FAM162A FAM3C FAP FARP1 FARSA FARSB FASN FASTKD4 FAU FBL FBLN1 FBLN2 FBN2 FBXO2 FDFT1 FDPS FEN1 FERMT2 FERMT3 FGB FH FHL1 FHL2 FIP1L1 FIS1 FKBP10 FKBP3 FKBP4 FKBP5 FKBP8 FKBP9 FLAD1 FLII FLNA FLNB FLNC FLOT1 FMR1 FN1 FNBP1L FNDC3B FNTA FRAS1 FREM2 FSCN1 FSTL1 FTL FTO FTSJ3 FUBP1 FUBP3 FUS FXR1 G3BP1 G3BP2 G6PD GAA GADD45GIP1 GAK GALC GALE GALNT1 GALNT2 GANAB GAPDH GAR1 GARS1 GART GATAD2A GBA1 GBE1 GBF1 GBP1 GCLM GCN1 GCSH GDI1 GDI2 GEMIN5 GET3 GET4 GFM1 GFPT1 GFPT2 GGCT GGCX GGH GIGYF2 GINS3 GJA1 GLA GLB1 GLDC GLG1 GLO1 GLOD4 GLRX3 GLS GLUD1 GLYR1 GM2A GMDS GMPPA GMPS GNA11 GNA13 GNAI2 GNAI3 GNAQ GNAS GNB1 GNB2 GNG2 GNL3 GNPDA1 GNS GOLGA2 GOLPH3 GORASP2 GOSR1 GOT1 GOT2 GPC1 GPC3 GPC4 GPC6 GPD2 GPI GPRC5A GPS1 GPX7 GPX8 GRHL2 GRHPR GRSF1 GSDME GSK3B GSPT1 GSR GSS GSTK1 GSTM2 GSTM3 GSTO1 GSTP1 GSTT1 GTF2E1 GTF2F1 GTF2I GTF3C3 GTPBP1 GTPBP4 GYS1 H1-0 H1-10 H1-2 H1-3 H1-5 H2AC14 H2AC20 H2AX H2AZ2 H2BC14 H3-3B H3C13 H3C8 H4C9 H6PD HACD3 HACL2 HADH HADHA HADHB HAPLN1 HARS1 HAT1 HCFC1 HDAC1 HDAC2 HDGF HDGFL2 HDHD2 HDHD5 HDLBP HEATR1 HEBP1 HELLS HEXA HEXB HEXIM1 HGS HIBADH HK1 HK2 HLA-A HM13 HMGA1 HMGA2 HMGB1 HMGB2 HMGB3 HMGCS1 HMGN1 HMGN2 HMGN5 HMOX1 HMOX2 HNRNPA0 HNRNPA1 HNRNPA2B1 HNRNPA3 HNRNPAB HNRNPC HNRNPD HNRNPDL HNRNPF HNRNPH1 HNRNPH2 HNRNPH3 HNRNPK HNRNPL HNRNPLL HNRNPM HNRNPR HNRNPU HNRNPUL1 HNRNPUL2 HP1BP3 HPCAL1 HPF1 HPGD HPRT1 HSBP1 HSD11B1 HSD17B10 HSD17B12 HSD17B4 HSP90AA1 HSP90AB1 HSP90B1 HSPA1B HSPA2 HSPA4 HSPA5 HSPA8 HSPA9 HSPB1 HSPB6 HSPBP1 HSPD1 HSPE1 HSPG2 HSPH1 HTATSF1 HTRA1 HUWE1 HYOU1 HYPK IARS1 IARS2 IDE IDH1 IDH2 IDH3A IDI1 IFI16 IFITM3 IFRD1 IGF2BP1 IGF2BP2 IGF2BP3 IGF2R IGFBP3 IGFBP5 IGFBP7 IK IKBIP ILF2 ILF3 ILK IMMT IMPDH2 INF2 INPPL1 INTS14 INTS3 IPO11 IPO4 IPO5 IPO7 IPO8 IPO9 IQGAP1 IQGAP2 ISG15 ISOC1 IST1 ISYNA1 ITGA1 ITGA2 ITGA3 ITGA5 ITGA6 ITGAV ITGB1 ITGB5 ITGB6 ITM2C ITPRID2 IVNS1ABP IWS1 JAGN1 JUP KANK2 KANK4 KARS1 KAT7 KCTD12 KDELR1 KDM1A KDM3B KHDRBS1 KHSRP KIAA1217 KIF11 KIF1A KIF2A KIF2C KIF4A KIF5B KLC1 KPNA1 KPNA2 KPNA3 KPNA4 KPNA6 KPNB1 KRAS KRT18 KTN1 KYAT3 L1TD1 LACTB LAMA1 LAMA5 LAMB1 LAMB2 LAMC1 LAMP1 LAMP2 LAP3 LARP1 LARS1 LAS1L LASP1 LBR LCMT1 LCP1 LDAH LDHA LDHB LEMD2 LEMD3 LETM1 LGALS1 LGALS3 LGALS3BP LGMN LIG1 LIG3 LIMA1 LIN28A LLPH LMAN1 LMAN2 LMCD1 LMF2 LMNA LMNB1 LMNB2 LMO7 LMOD1 LNPEP LOC102724023 LOC102724594 LONP1 LOXL2 LPCAT1 LPCAT2 LPP LRATD2 LRBA LRP1 LRP2 LRPAP1 LRPPRC LRRC40 LRRC41 LRRC47 LRRC59 LRRFIP1 LSM14A LSM14B LSM2 LSM4 LSM5 LSM8 LSR LSS LTA4H LUC7L LUC7L2 LUC7L3 LUM LUZP1 LXN LYAR LYPLA2 M6PR MACF1 MACROH2A1 MACROH2A2 MAD2L1 MAGED1 MAGED2 MAGOH MALT1 MAN2A1 MAN2B1 MANBA MANF MAP1A MAP1B MAP2K2 MAP2K3 MAP2K4 MAP4 MAP4K4 MAP7 MAPK1 MAPK14 MAPRE1 MAPRE3 MARCKS MARCKSL1 MARS1 MAT2A MAT2B MATN2 MATR3 MAVS MBD3 MBOAT7 MCCC2 MCM2 MCM3 MCM4 MCM5 MCM6 MCM7 MCMBP MCTS1 MDH1 MDH2 MDK MDN1 ME2 MEAK7 MESD MEST METAP1 METAP2 MFAP2 MFGE8 MGST1 MGST3 MIA3 MIF MINPP1 MKI67 MLEC MLH1 MME MMP14 MMP2 MMS19 MOGS MORF4L1 MOV10 MPDU1 MPRIP MPST MPZL1 MRC2 MRE11 MRFAP1 MRPL1 MRPL12 MRPL38 MRPL4 MRPL44 MRPS23 MRPS31 MRPS34 MRPS35 MRPS9 MRS2 MRTO4 MSH2 MSH6 MSI1 MSI2 MSMO1 MSN MT-CO2 MTA1 MTA2 MTA3 MTAP MTCH1 MTCH2 MTDH MTHFD1 MTHFD1L MTPN MTREX MTUS2 MUC16 MVD MVP MYADM MYBBP1A MYEF2 MYG1 MYH10 MYH11 MYH14 MYH9 MYL1 MYL12A MYL4 MYL6 MYL9 MYLK MYO1B MYO1C MYO1D MYO6 MYO9B MYOF NAA10 NAA15 NAA25 NAA50 NACA NACC1 NAE1 NAGK NAGLU NAMPT NANS NAP1L1 NAP1L4 NAPA NAPRT NARS1 NASP NAT10 NAXE NCAPD2 NCAPG NCBP1 NCDN NCEH1 NCKAP1 NCLN NDC1 NDRG1 NDUFA10 NDUFA12 NDUFA13 NDUFA9 NDUFAB1 NDUFB9 NDUFS1 NDUFS2 NDUFS3 NDUFS8 NDUFV1 NECTIN2 NELFB NELFCD NELFE NES NEXN NHERF1 NHLRC2 NHP2 NIBAN1 NIBAN2 NID1 NID2 NIF3L1 NIFK NIPSNAP1 NIPSNAP3A NIT1 NIT2 NLGN4X NLN NME1 NME2 NMT1 NNMT NNT NOB1 NOC2L NOC4L NOL10 NOL6 NOLC1 NOMO2 NONO NOP14 NOP16 NOP2 NOP56 NOP58 NOP9 NOSIP NPC2 NPEPPS NPLOC4 NPM1 NPM3 NPTN NQO1 NQO2 NR2F2 NRBP1 NRDC NSDHL NSF NSFL1C NSUN2 NT5C NT5C2 NT5DC1 NT5DC2 NT5E NTMT1 NTS NUCB1 NUCB2 NUCKS1 NUCLEOLIN NUDC NUDCD1 NUDT21 NUDT5 NUMA1 NUP107 NUP133 NUP153 NUP155 NUP160 NUP188 NUP205 NUP210 NUP214 NUP35 NUP37 NUP50 NUP54 NUP62 NUP85 NUP88 NUP93 NUP98 NUTF2 NXF1 NXN OAT OCIAD1 OGA OGDH OGFR OGT OLA1 OLFML3 OPA1 ORC2 OSBP OSBPL9 OTUB1 OXCT1 OXSR1 P3H1 P3H3 P4HA1 P4HA2 P4HB PA2G4 PABPC1 PABPC4 PABPN1 PACSIN2 PACSIN3 PAF1 PAFAH1B1 PAFAH1B2 PAFAH1B3 PAICS PAIP1 PAK1 PAK2 PALLD PALM2AKAP2 PALS1 PAPOLA PAPSS1 PAPSS2 PARD6B PARK7 PARP1 PARVA PAWR PBDC1 PBRM1 PBX1 PCBP1 PCBP2 PCCB PCK2 PCMT1 PCNA PCNP PCOLCE PCYOX1 PCYT1A PDCD11 PDCD4 PDCD5 PDCD6 PDCD6IP PDGFRB PDHA1 PDHB PDIA3 PDIA4 PDIA5 PDIA6 PDLIM1 PDLIM3 PDLIM5 PDLIM7 PDS5A PDS5B PDXDC1 PDXK PEA15 PEBP1 PEF1 PELO PELP1 PEPD PES1 PEX19 PFAS PFDN5 PFKL PFKM PFKP PFN1 PFN2 PGAM1 PGD PGK1 PGLS PGM1 PGM2 PGM3 PGP PGRMC1 PGRMC2 PHB1 PHB2 PHGDH PICALM PIGS PIGU PIK3C2A PIN4 PIP4K2A PITPNA PITPNB PITRM1 PKM PKN2 PKP2 PKP3 PLAA PLAT PLBD2 PLCB3 PLCG1 PLD3 PLEC PLIN2 PLIN3 PLOD1 PLOD2 PLOD3 PLRG1 PLS1 PLS3 PLTP PLXDC2 PLXNB2 PML PMM2 PMPCA PNN PNP PNPLA6 PODXL POFUT1 POGLUT3 POGZ POLD1 POLDIP3 POLG POLR2A POLR2B POLR2C POLR2H POLR3B PON2 POR POTEJ POU2F1 POU5F1 PPA1 PPA2 PPAT PPFIBP1 PPIA PPIB PPIL1 PPIL4 PPL PPM1B PPM1G PPME1 PPP1CA PPP1CB PPP1R12A PPP1R14B PPP1R2B PPP1R7 PPP2CA PPP2R1A PPP2R1B PPP2R2A PPP2R5C PPP2R5D PPP3CA PPP4C PPP4R1 PPP4R2 PPP4R3A PPP5C PPP6C PPP6R3 PPT1 PPWD1 PRAF2 PRCP PRDX1 PRDX2 PRDX3 PRDX4 PRDX5 PRDX6 PREP PRIM1 PRIM2 PRKACA PRKAR1A PRKAR2A PRKAR2B PRKCA PRKCI PRKCSH PRKDC PRKRA PRMT1 PRMT5 PRODH PROM1 PRP4K PRPF19 PRPF3 PRPF31 PRPF38B PRPF4 PRPF40A PRPF6 PRPF8 PRPS1 PRPS2 PRPSAP2 PRRC1 PRRC2A PRRC2C PRSS12 PRSS23 PRTG PRXL2A PSAP PSAT1 PSIP1 PSMA1 PSMA2 PSMA3 PSMA4 PSMA5 PSMA6 PSMA7 PSMB1 PSMB2 PSMB3 PSMB4 PSMB5 PSMB7 PSMC1 PSMC2 PSMC3 PSMC4 PSMC5 PSMC6 PSMD1 PSMD11 PSMD12 PSMD13 PSMD14 PSMD2 PSMD3 PSMD4 PSMD5 PSMD6 PSMD7 PSMD8 PSME1 PSME2 PSME3 PSME4 PSMF1 PSMG2 PSPC1 PSPH PTBP1 PTBP2 PTBP3 PTDSS1 PTGES2 PTGES3 PTGIS PTGR1 PTGS1 PTK7 PTMA PTMS PTN PTPA PTPN1 PTPN11 PTPN12 PTPN23 PTPN6 PTPRF PTRH2 PUF60 PUM3 PURA PUS1 PUS7 PWP2 PXDN PXN PYCR1 PYGB PYGL PYM1 QARS1 QDPR QPRT QRICH1 RAB10 RAB11B RAB11FIP1 RAB13 RAB14 RAB18 RAB1A RAB1B RAB21 RAB2A RAB31 RAB34 RAB35 RAB3B RAB3GAP2 RAB5A RAB5B RAB5C RAB6A RAB7A RAB8A RAB9A RAC1 RACK1 RAD21 RAD23B RAD50 RAI14 RALA RALY RAN RANBP1 RANBP2 RANBP3 RANGAP1 RAP1B RAP2B RAP2C RARRES2 RARS1 RBBP4 RBBP6 RBFOX2 RBM12 RBM14 RBM25 RBM26 RBM28 RBM3 RBM39 RBM4 RBM8A RBMX RBP1 RBPMS RCC1 RCC2 RCN1 RCN2 RCN3 RCOR1 RCOR2 RDH11 RDX RECQL REEP5 RELCH RER1 RFC1 RFC2 RFC3 RFC4 RFC5 RHEB RHOA RHOC RHOG RIC8A RIF1 RIOK2 RIPK1 RMDN1 RNF2 RNH1 RNMT RNPEP RNPS1 RO60 ROCK1 RPA1 RPA2 RPA3 RPAP3 RPF2 RPL10 RPL10A RPL11 RPL12 RPL13 RPL13A RPL14 RPL15 RPL17 RPL18 RPL18A RPL19 RPL21 RPL22 RPL22L1 RPL23 RPL23A RPL24 RPL26 RPL27 RPL27A RPL28 RPL29 RPL3 RPL30 RPL31 RPL32 RPL34 RPL35 RPL35A RPL36 RPL36AL RPL37A RPL38 RPL4 RPL5 RPL6 RPL7 RPL7A RPL8 RPL9 RPLP0 RPLP1 RPLP2 RPN1 RPN2 RPP30 RPRD1B RPS10 RPS11 RPS12 RPS13 RPS14 RPS15 RPS15A RPS16 RPS17 RPS18 RPS19 RPS2 RPS20 RPS23 RPS24 RPS25 RPS26 RPS27 RPS27A RPS28 RPS29 RPS3 RPS3A RPS4X RPS5 RPS6 RPS6KA1 RPS7 RPS8 RPS9 RPSA RRAS RRBP1 RRM1 RRM2 RRM2B RRP1 RRP12 RRP15 RRP1B RRP9 RRS1 RSF1 RSL1D1 RSU1 RTCB RTF1 RTN3 RTN4 RTRAF RUVBL1 RUVBL2 S100A10 S100A11 S100A13 S100A16 S100A6 SACM1L SAE1 SAFB SALL2 SALL4 SAMHD1 SAMM50 SAP18 SAR1A SARNP SARS1 SARS2 SART1 SART3 SCAF4 SCAMP1 SCAMP2 SCAMP3 SCARB2 SCD SCFD1 SCP2 SCPEP1 SCRN1 SCUBE3 SCYL2 SDC2 SDCBP SDHA SDHB SDHC SEC11A SEC13 SEC22B SEC23A SEC23B SEC23IP SEC24A SEC24B SEC24C SEC24D SEC31A SEC61A1 SEC61B SEC61G SEC63 SEH1L SEL1L SELENOH SEMA6A SEPHS1 SEPTIN11 SEPTIN2 SEPTIN7 SEPTIN8 SEPTIN9 SERBP1 SERPINB1 SERPINB2 SERPINB6 SERPINB9 SERPINE1 SERPINE2 SERPINF1 SERPING1 SERPINH1 SET SETD3 SF1 SF3A1 SF3A2 SF3A3 SF3B1 SF3B2 SF3B3 SF3B4 SF3B5 SF3B6 SFN SFPQ SFRP1 SFRP2 SFXN1 SFXN3 SGPL1 SGTA SH3BGRL3 SH3GL1 SH3PXD2B SHMT2 SHTN1 SIN3A SKIC8 SKP1 SLC12A2 SLC12A4 SLC16A1 SLC16A3 SLC1A5 SLC25A1 SLC25A11 SLC25A13 SLC25A24 SLC25A3 SLC25A4 SLC25A5 SLC25A6 SLC29A1 SLC2A1 SLC2A3 SLC35B2 SLC35F2 SLC38A2 SLC39A7 SLC3A2 SLC7A2 SLC7A3 SLC7A5 SLCO2A1 SLFN5 SLIT3 SLTM SMAD2 SMAD4 SMARCA1 SMARCA4 SMARCA5 SMARCB1 SMARCC1 SMARCD1 SMARCD2 SMARCE1 SMC1A SMC2 SMC3 SMC4 SMCHD1 SMN2 SMPD4 SMPDL3B SMS SMU1 SMYD5 SND1 SNRNP200 SNRNP70 SNRPA SNRPA1 SNRPB2 SNRPC SNRPD1 SNRPD2 SNRPD3 SNRPE SNRPN SNU13 SNW1 SNX1 SNX18 SNX2 SNX4 SNX5 SNX6 SNX9 SOD1 SOD2 SORD SORT1 SPAG9 SPARC SPART SPATS2L SPCS1 SPCS2 SPCS3 SPINT1 SPON1 SPP1 SPTAN1 SPTBN1 SPTBN2 SPTLC1 SPTLC2 SQLE SQSTM1 SRC SREK1 SRGAP1 SRI SRM SRP14 SRP19 SRP54 SRP68 SRP72 SRP9 SRPK1 SRPRA SRPRB SRRM1 SRRM2 SRRT SRSF1 SRSF10 SRSF11 SRSF2 SRSF3 SRSF4 SRSF5 SRSF6 SRSF7 SRSF9 SSB SSBP1 SSR1 SSR4 SSRP1 ST13 STAG2 STAT1 STAT3 STAU1 STIP1 STK26 STK3 STMN1 STOM STOML2 STRAP STRBP STRN STT3A STT3B STX12 STX5 STX7 STXBP2 SUCLA2 SUCLG1 SUGT1 SULT1E1 SUMO1 SUMO2 SUN2 SUPT16H SUPT5H SUPT6H SURF4 SUSD2 SVIL SYMPK SYNCRIP SYNPO2 TACC3 TAF15 TAGLN TAGLN2 TALDO1 TAMM41 TAPBP TARDBP TARS1 TBC1D15 TBCA TBCB TBCD TBCE TBL2 TBL3 TCEA1 TCERG1 TCOF1 TCP1 TDRP TEAD1 TECR TELO2 TENM4 TES TEX10 TFAM TFG TFPI2 TFRC TGFB1I1 TGFBI TGM2 THOC2 THOP1 THRAP3 THUMPD1 THY1 THYN1 TIA1 TIAL1 TIGAR TIMM23 TIMM44 TIMM50 TIMP1 TIMP3 TINAGL1 TIPRL TJP1 TJP2 TKFC TKT TLN1 TLN2 TM9SF2 TM9SF3 TM9SF4 TMCC3 TMED10 TMED2 TMED7 TMED9 TMEM126A TMEM165 TMEM205 TMEM33 TMEM43 TMEM97 TMOD3 TMSB4X TMT1A TMTC3 TMX1 TMX3 TNC TNPO1 TNPO3 TNS1 TOM1 TOMM22 TOMM34 TOMM40 TOMM70 TOP1 TOP2A TOP2B TP53BP1 TP53I11 TP53I3 TPBG TPD52 TPD52L2 TPI1 TPM1 TPM3 TPM4 TPP1 TPP2 TPR TPT1 TPX2 TRA2A TRA2B TRAP1 TRAPPC4 TRIM25 TRIM28 TRIM33 TRIM71 TRIP10 TRIP12 TRMT1 TRMT10C TRMT112 TSC22D2 TSG101 TSLIG3A TSLIG3B TSN TSNAX TSPAN6 TSR1 TST TTC1 TTLL12 TTYH3 TUBA1A TUBA1B TUBA1C TUBB TUBB2A TUBB2B TUBB3 TUBB4B TUBB6 TUBB8 TUFM TWF1 TWF2 TXLNA TXN TXNDC12 TXNDC17 TXNDC5 TXNDC9 TXNL1 TXNRD1 TYMS U2AF2 U2SURP UACA UAP1 UBA1 UBA2 UBA3 UBA5 UBA6 UBAP2 UBAP2L UBASH3B UBE2G1 UBE2I UBE2K UBE2N UBE2O UBE2S UBE2V1 UBE2Z UBE3A UBE4B UBFD1 UBLCP1 UBQLN1 UBQLN2 UBQLN4 UBR4 UBTF UBXN1 UBXN4 UBXN7 UCHL1 UCHL3 UCHL5 UFD1 UFL1 UGDH UGGT1 UGP2 UMPS UPF1 UPF3B UQCR10 UQCRC1 UQCRC2 UQCRFS1 UROD USO1 USP10 USP11 USP14 USP39 USP5 USP7 USP9X UTP15 UTP20 UTP4 UTP6 UTRN VAC14 VAMP3 VAMP7 VAMP8 VAPA VAPB VARS1 VASP VAT1 VAT1L VAV2 VBP1 VCAN VCL VCP VDAC1 VDAC2 VDAC3 VIM VIRMA VMA21 VPS25 VPS26A VPS29 VPS33A VPS35 VPS35L VPS37A VPS4B VRK1 VRTN VSNL1 VTA1 VWA1 VWA5A WARS1 WASF2 WASHC2A WASL WBP11 WDHD1 WDR1 WDR12 WDR18 WDR3 WDR36 WDR43 WDR77 WDR82 WLS WTAP XAB2 XPNPEP1 XPO1 XPO5 XPO7 XPOT XRCC1 XRCC4 XRCC5 XRCC6 XRN2 YAP1 YARS1 YARS2 YBX1 YBX3 YIF1A YKT6 YLPM1 YTHDF2 YTHDF3 YWHAB YWHAE YWHAG YWHAH YWHAQ YWHAZ ZC3H11A ZC3H14 ZC3H15 ZC3H18 ZC3HAV1 ZC3HC1 ZFR ZMPSTE24 ZMYM3 ZMYND8 ZNF185 ZNF207 ZNF281 ZNF326 ZNF428 ZRANB2 ZW10 ZYX
